Paper: PMC7072123
Source: Rummagene, which extracts columns of genes from supplementary tables. Genes are given as human symbols even where the study used another organism, and not in the table's order.

Column: cells-09-00398.nxml--Gene_Symbol
Caption: 130 were upregulated and 97 downregulated during chondrogenic differentiation (Figure S2). Table 1 and **Table 2**  Selection of differentially expressed circRNA in chondrogenic differentiation. CircRNAs are sorted and ranked by fold change. The results of hybridization arrays identified 130 upregulated and 197 downregulated circular RNAs in osteogenic differentiation vs. undifferentiated control. The full table, including all the differentially expressed circRNA in chondrogenic differentiation, is available in the supplementary file (Table S4)FKBP5FADS2COL1A2COL1A1FGFR2COL11A1SPARCTGFB1COL5A1LDLRAD4FBN1ZEB1P4HBHSPG2RUNX2PLOD2VCANPDK1COL6A1SMYD3SMURF2FGFR1
Genes (22): P4HB, COL5A1, FKBP5, COL1A2, PLOD2, FBN1, TGFB1, PDK1, SMYD3, SPARC, FADS2, RUNX2, FGFR1, COL6A1, LDLRAD4, COL1A1, SMURF2, FGFR2, VCAN, HSPG2, ZEB1, COL11A1
